Paper: PMC5101132
Source: Rummagene, which extracts columns of genes from supplementary tables. Genes are given as human symbols even where the study used another organism, and not in the table's order.

Column: v1.xml-Table_II-Unnamed_0
Genes (59): AIM2, ANKRD22, APOL1, C3AR1, CCR2, CD163, CD38, CLEC4E, CXCL10, CXCL11, CXCL9, FCGR1A, FCGR2A, FPR2, GBP1, GBP2, GBP3, GBP4, GBP5, IFI16, IFI35, IFI44, IFIH1, IFIT1, IFIT2, IFIT3, IFITM3, IFNAR1, IL10, IL1R2, IRAK4, IRF7, ITGB3, JAK2, LAP3, LGALS3BP, MSR1, MX1, OAS1, P2RX7, P2RY12, PANX1, PARP9, PSMB9, PSME2, RIGI, RSAD2, SERPING1, SLAMF8, STAT1, STAT2, TAP1, TLR2, TLR4, TLR7, TNFSF10, TNFSF13B, TRIM21, XAF1
